Paper: PMC8353906
Source: Rummagene, which extracts columns of genes from supplementary tables. Genes are given as human symbols even where the study used another organism, and not in the table's order.

Column: CAS-112-3388.nxml--TAAb
Caption: was also evaluated. The range of AUC for distinguishing BC from healthy controls was .597‐.7**3**  The diagnostic value of 12 TAAbs for identifying BC from breast benign disease (BD)BC(n = 399)ALKBRCA2CDKN2ACEBPACEP55FUBP1GATA3HIST1H3BHRASIMP2/p62PTCH1RalA
Genes (10): GATA3, FUBP1, ALK, BRCA2, CEP55, HRAS, CDKN2A, H3C2, PTCH1, CEBPA

Column: CAS-112-3388-s004.docx-0-1
Caption: The layout of protein microarrays is shown in Table **S1**  Table S1  Click here for additional data file
Genes (14): SMARCB1, NCOR1, GATA2, NFE2L2, JAK1, KLF4, CASP8, PPP2R1A, ARID2, JAK2, CBL, PTPN11, SETBP1, BCOR

Column: CAS-112-3388-s004.docx-0-2
Caption: The layout of protein microarrays is shown in Table **S1**  Table S1  Click here for additional data file
Genes (15): H3-3A, PIK3CA, SKP2, HNF1A, GNAS, CRLF2, ALK, RB1, MYCN, HRAS, GNA11, KRAS, WT1, GNAQ, MDM4

Column: CAS-112-3388-s004.docx-0-3
Caption: The layout of protein microarrays is shown in Table **S1**  Table S1  Click here for additional data file
Genes (14): FGFR3, NKX2-1, IDH2, DNMT3A, BRCA1, KLF4, CDH1, ASXL1, FGFR2, U2AF1, PTCH1, EGFR, NRAS, PTEN

Column: CAS-112-3388-s004.docx-0-4
Caption: The layout of protein microarrays is shown in Table **S1**  Table S1  Click here for additional data file
Genes (16): GATA3, MLH1, MDM2, ATRX, BAP1, FGFR2, CCND1, SRSF2, DNMT3A, ERBB2, NF2, NCOA3, PRDM1, TSC1, MSH6, EGFR

Column: CAS-112-3388-s004.docx-0-5
Caption: The layout of protein microarrays is shown in Table **S1**  Table S1  Click here for additional data file
Genes (12): SMO, BCL2, PRDM1, CASP8, PDGFRA, KRAS, KDM5C, MYD88, HRAS, TP53, MED12, MYC

Column: CAS-112-3388-s004.docx-0-6
Caption: The layout of protein microarrays is shown in Table **S1**  Table S1  Click here for additional data file
Genes (15): SMARCA4, PAX5, DNMT3A, EGFR, GATA3, PRDM1, GNAS, SRSF2, ATM, APC, MET, IKZF1, AKT1, RNF43, TRAF7

Column: CAS-112-3388-s004.docx-0-7
Caption: The layout of protein microarrays is shown in Table **S1**  Table S1  Click here for additional data file
Genes (13): PIK3R1, PTCH1, CDKN2A, SOX9, EZH2, IDH1, PTEN, MPL, H3C2, NF2, FOXL2, CDC73, KDM6A

Column: CAS-112-3388-s004.docx-0-8
Caption: The layout of protein microarrays is shown in Table **S1**  Table S1  Click here for additional data file
Genes (15): MAP2K4, RET, TNFAIP3, SMAD2, CEBPA, VHL, JAK3, MSH2, RBM39, MDM2, SOCS1, SMAD4, FBXW7, PHF6, MYCL

Column: CAS-112-3388-s004.docx-0-9
Caption: The layout of protein microarrays is shown in Table **S1**  Table S1  Click here for additional data file
Genes (12): YWHAZ, MDM2, PDGFRA, B2M, BRAF, CDKN2C, DAXX, MEN1, SPOP, SF3B1, ERBB2, GNAS

Column: CAS-112-3388-s004.docx-0-10
Caption: The layout of protein microarrays is shown in Table **S1**  Table S1  Click here for additional data file
Genes (13): RUNX1, KIT, STAG2, ACVR1B, FUBP1, TSHR, PIK3R1, CSF1R, LMO1, CTNNB1, BRCA2, GATA1, NPM1

Column: CAS-112-3388-s002.docx-0-TAAs
Caption: Sixteen candidate TAAb (Table **S2**)  Table S2  Click here for additional data file
Genes (14): PTCH1, CEBPA, FUBP1, GNAS, GATA3, SRSF2, CSF1R, HRAS, CEP55, CDKN2A, H3C2, ALK, BRCA2, FGFR3
